Paper: PMC5106514
Source: Rummagene, which extracts columns of genes from supplementary tables. Genes are given as human symbols even where the study used another organism, and not in the table's order.

Column: mmc2.xlsx-SH8_1_5p_05-Unnamed_6
Caption: 24 hr (n = 334) and 72 hr (n = 435) (Figure 2C and **Table S2**)  Table S2. List of Transcripts Changed Significantly with RUNX Knockdown, Related to Figure 2
Genes (23): BTBD10 C12orf56 CDK17 DDA1 DYNC2H1 ELK3 EMP1 EPS8 FBN1 GLIPR1 IL11 MICAL2 NAV3 PABPC4L PRKCA RBMS2 SLC6A15 SLFN5 SSH1 TANC2 ZNF229 ZNF516 ZNF880

Column: mmc2.xlsx-SH1_1_5p0_5-Unnamed_6
Caption: 24 hr (n = 334) and 72 hr (n = 435) (Figure 2C and **Table S2**)  Table S2. List of Transcripts Changed Significantly with RUNX Knockdown, Related to Figure 2
Genes (290): AASS ACOXL ACTC1 ACTR1A ADAM19 ADAM22 ADAMTS1 ADAMTS20 ADAMTS5 ADCY2 ADGRG2 ADGRV1 AFF2 AKR1C1 AKR1E2 ALPK2 AMIGO2 ANKRD18A ANKRD18B ANXA6 ARID3A ARID5B ARL17A ARL2BP ARPC1A ARPC5 ASAP2 ATP10D ATP5MG BCL6 BICC1 BNC2 BTBD1 CALB2 CAP1 CAP2 CAVIN1 CBFB CCDC169 CCDC88A CCN2 CCND1 CD248 CDH1 CDX4 CENPW CILK1 CKS2 CLDN7 CMPK1 COL8A1 CRIPTO CRYZ CSTF2 CXCL6 CXCR4 DAB2 DACH1 DACT1 DCBLD1 DDA1 DDAH1 DLC1 DLGAP1 DOCK10 DPPA4 DUSP1 DYNLL2 EDN1 EFNB2 EGR1 EIF2B2 EIF2S1 EIF4A1 ELF4 ENC1 ENPP1 ENPP5 ERBB3 ERMP1 ESRP1 ESRP2 EXOC8 EYA2 FABP5 FAM184A FAM32A FAM43A FBXL3 FHDC1 FHIP1A FLT1 FLVCR1 FOXD1 FOXN3 FRAS1 FSCN1 GABARAPL1 GABARAPL2 GADD45B GALNT3 GATA3 GBE1 GLDC GLIPR2 GNA11 GNG5 GPR176 GREM1 GRHL2 GRID2 GSTO1 HLA-DQB1 HNMT HSBP1 HSD17B12 HUNK ID1 ID3 IER3 IGFBP3 IL7R INA IRS1 IRS2 ITGA11 JAKMIP2 KANK4 KCNJ2 KIF20A KIR2DL5B KLHL28 KRT8 LANCL2 LAYN LCK LRBA LYPD1 MACC1 MACROH2A2 MAGEH1 MAP7 MARVELD2 MBD2 MBNL2 MCCC2 MED10 MEF2C MEIS2 MFAP5 MID2 MIDN MINAR1 MLLT11 MMP10 MMP2 MPHOSPH10 MPV17L MRTO4 MSL3 MTMR1 MYL12A MYL6 MYL9 MYO5C NBEA NCS1 NDUFAF4 NEFL NEK7 NETO2 NEXN NHLRC3 NIPSNAP3A NLGN4X NNAT NOP10 NOX4 NPPB NQO1 NR4A3 NRG1 NRK NTAN1 NUAK1 NUDT19 OCLN PAIP2B PALLD PARVA PCDHA11 PCDHB15 PCDHGA10 PDGFC PEA15 PFDN1 PICALM PIGA PIM2 PKIB POLR2A POP4 POPDC1 POTEF PPIF PPP1R18 PPT1 PRDM5 PRDX4 PSMG3 PTGER4 PWWP3B PXDC1 RAB1A RAB5C RAP2B RASA3 RBM18 RBM24 RBM47 RBMS3 RGS2 RHOB RNF152 RRAGA RRM2 SEC24B SERTAD2 SGK1 SH3GLB1 SH3RF2 SLC27A2 SLC29A2 SLCO4C1 SMPDL3B SMYD2 SNAI2 SNRNP27 SNRPD3 SNX7 SPANXB1 SSH1 ST6GAL1 STEAP2 STK33 SYNE1 SYNE2 TAGLN TALDO1 TET1 TFE3 TGFB1 TGFB2 TIPARP TIPRL TLR4 TMSB10 TMSB4X TNFAIP1 TNIP3 TOMM34 TPM1 TPM2 TSPYL5 TUBB6 TWIST1 TYW3 UAP1 UBASH3B UBL3 UCHL3 UGT3A2 UNC5D UQCR10 USP14 USP44 VAMP3 VASH2 VSIG1 VWDE WSB2 YAF2 YPEL2 ZFHX3 ZMAT1 ZNF229 ZNF483 ZNF493 ZNF880 ZSCAN10

Column: mmc2.xlsx-SH3_1_5p0_5-Unnamed_6
Caption: 24 hr (n = 334) and 72 hr (n = 435) (Figure 2C and **Table S2**)  Table S2. List of Transcripts Changed Significantly with RUNX Knockdown, Related to Figure 2
Genes (396): ABCG2 ACTA1 ACTG1 ACTN1 ACTN4 ADAM12 ADAM9 ADAMTS1 ADAMTS20 ADGRL1 ADGRV1 AFF4 AKR1C2 ALG1 ALG1L2 ALX1 ANKRD18B ANOS1 ANP32B ANXA3 ANXA6 AP2B1 APAF1 APOE ARHGAP1 ARHGAP18 ARHGAP29 ARHGAP32 ARHGDIB ARHGEF12 ARHGEF6 ARID5B ARL8B ARPC2 ARRB1 ASNS ATG4A ATL3 ATP1A3 ATP5MG ATP5MGL ATP6V1D AUTS2 BCAM BCL10 BEND3 BEND6 BLOC1S2 BLZF1 BTBD10 CA3 CACHD1 CALHM5 CAP1 CAP2 CAST CCDC169 CCDC82 CCND1 CCND2 CD109 CD9 CDC25A CDH1 CDH9 CDKL5 CHCHD2 CHMP1B CHRNA5 CIART CKMT1A CKMT1B CLDN7 CLIC1 CLTB CNKSR2 CNMD COL9A1 COPB1 COQ10B CORO1C CPM CPNE8 CPPED1 CRIPTO CRYZ CSMD3 CTBS CTSV CTTN CXCL14 CXCL5 CXCL6 CYB5R2 DACH1 DAD1 DENND5B DHFR DIAPH2 DNAJC3 DSTN EIF1 EIF2AK4 EIF2B2 EIF2S1 EIF4A1 ELF1 EPS8 ERBB2 ERBB3 ESRP1 EXOC8 FAM114A1 FAM117B FAM204A FANCA FANCL FBN1 FEM1C FERRY3 FEZ2 FEZF1 FGFR1 FKBP14 FKBP1A FKBP9 FOXI3 FOXRED2 FRAS1 FRY FZD7 GABARAPL1 GALNT17 GALNT3 GBE1 GBP2 GBX2 GIT2 GLDC GLRX3 GNAO1 GOLT1B GPC3 GPRC5B GPX8 GRHL2 GRTP1 H6PD HCCS HES3 HLA-DQB1 HNMT HYCC1 IBTK IDH3B IKBIP IPMK IRS1 ITGA11 ITGA4 ITPRID2 JAK1 KCNN2 KIFAP3 KITLG KLHL15 KLHL28 LCP1 LRFN1 LRIG1 LRP6 LRRC37A LYST MACC1 MALT1 MAMDC2 MAPKAPK2 MBD2 MBNL3 MCM2 MCTP1 ME1 ME3 MFGE8 MID2 MOCS2 MORF4L2 MPV17L MSANTD4 MSL3 MYL12A MYL12B MYL6 NAALAD2 NAP1L3 NARS1 NASP NCAN NEDD4 NEFL NEK6 NETO1 NIPSNAP3A NLGN3 NLGN4X NNAT NPTN NQO1 NRG1 NRXN1 NSUN6 NTAN1 NUP210 OAZ1 OGT OR2A4 OR2A7 OR2J2 OR5T1 OSBPL3 OTUD6B PABPC4L PALLD PARP4 PASK PBX1 PCCA PCDHA11 PCDHB15 PCDHB5 PCYT1B PDE3A PDGFC PFDN1 PGM2L1 PIM2 PKIB PLAA PLD1 PLIN3 PLOD2 PM20D2 PMEL POLR1F POMP POP4 POTEE POTEF POTEI POTEJ PPP3CC PPT1 PRDX4 PRKAR2A PRKG1 PROS1 PRR13 PRTFDC1 PSMD2 PSMD9 PTP4A2 PTPRZ1 PWP1 PWWP3B RAB18 RAB5C RAC3 RALGPS1 RBMS3 RBMX2 RECQL REXO2 RGS2 RHOBTB1 RHOBTB3 RHOU RIC3 RIOX2 RNF114 RNF14 RNF152 RNF19B ROCK2 RP2 S100A10 SCNN1A SCYL2 SDC2 SDCBP SEC16A SEC31A SEMA5B SERPINB9 SERPINI1 SFXN3 SLC16A2 SLC16A9 SLC25A24 SLC25A27 SLC25A39 SLC44A1 SLC6A8 SLC7A3 SLC7A8 SLFN5 SMARCA2 SMO SMPDL3B SNRPD3 SOHLH2 SORBS1 SORL1 SPATA18 SPINT1 SSH2 SSR3 ST6GAL1 STMN2 STOM STOX1 STX7 SYN3 TALDO1 TAS2R14 TBC1D23 TCF7L2 TENM2 TET1 TGFB2 TGM2 THSD7A TIGAR TLR6 TM2D2 TM4SF1 TMCO6 TMOD3 TMSB4X TMT1B TNC TNFRSF10D TOR1AIP2 TPM2 TRIB2 TRIM4 TRIP12 TRIP4 TSPAN2 TSPAN33 TSPYL5 TWF1 TXNDC16 TXNDC9 TYW3 UBA6 UBASH3B UBE2H UBL3 UCHL1 UGCG UGP2 USP15 USP49 VAMP3 VAMP7 VANGL1 VPS4B VSIG1 VWDE WDPCP XYLB XYLT1 YBX2 YPEL5 ZEB1 ZFAND2A ZFHX3 ZFP69B ZMAT3 ZNF10 ZNF107 ZNF132 ZNF229 ZNF322 ZNF561 ZNF589 ZNF595 ZNF695 ZNF718 ZNF730 ZNF738 ZNF814 ZNF880 ZNHIT1 ZSWIM6 ZWILCH

Column: mmc3.xlsx-8hr-Unnamed_0
Caption: pathway analysis on annotated genes that changed significantly upon RUNX1 depletion (Figure 4A and **Table S3**)  Table S3. Complete Pathway Analysis from Ingenuity Pathway Analysis Software at 8 hr, 24 hr, and 72 hr, Related to Figure 4
Genes (42): ADCYAP1 AGT AHR CD38 EDN1 EGFR EPAS1 ERBB2 ERBB3 ERBB4 ESR2 F2 FGF2 GLI1 HGF HMGA1 HRAS IL1A IL4 JUN KRAS MAPK1 MYC MYCN NFKBIA NR3C1 NUPR1 OGA OSM RAF1 SMAD3 SMAD7 SP1 SPDEF STAT3 TGFB1 TNF TP53 TP63 TREM1 TWIST1 VEGFA

Column: mmc3.xlsx-24h-Unnamed_0
Genes (277): ABCB4 ACOX1 ACVRL1 ADCYAP1 ADIPOQ AGER AGT AGTR1 AHR AKT1 APC APOE APP AR ATF2 ATP8A2 AVP BCL2 BCL3 BCL6 BDKRB1 BDNF BMP2 BMP4 BMP6 BMP7 BRD2 C5 CALCA CAV1 CCL5 CCN2 CCN5 CCND1 CD28 CD38 CD40LG CDH1 CDKN2A CEBPA CEBPB CHUK COL18A1 CR1L CREB1 CREM CSF2 CSF3 CTNNB1 CXCL12 CXCR4 CYP19A1 DACH1 DCN DICER1 DKK1 DNMT3B E2F1 EDN1 EGF EGFR EGR1 ENG EP300 EPAS1 EPHB4 EPO ERBB2 ERBB3 ERBB4 ERG ESR1 ESR2 ETS1 ETV5 EZH2 F2 F2R FAS FASLG FGF1 FGF2 FN1 FOS FOSL1 FOXC2 FOXM1 FOXO1 FOXO3 FOXO4 FOXP3 GATA4 GATA6 GDF2 GDF9 GLI1 GLIS2 GSK3B HDAC1 HDAC2 HGF HIF1A HMGA1 HMOX1 HNF4A HOXA10 HRAS ID1 ID3 IFNG IGF1 IGF1R IGFBP2 IKBKB IL10 IL13 IL15 IL1A IL1B IL2 IL4 IL5 IL6 ILK INHA INHBA INS INSIG1 INSR IRF4 IRF8 IRS1 ISL1 ITGB1 ITGB2 ITGB3 JUN JUNB KITLG KLF2 KLF4 KLF5 KRAS LCN2 LEP LTBP4 MAP2K1 MAP3K1 MAP3K4 MAPK14 MAPK7 MAPK8 MAX MEF2C MEOX2 MET MIF MMP9 MRTFA MTA1 MTOR MTPN MYB MYC MYCN MYOCD MYOD1 NEUROG3 NFATC2 NFE2L2 NFKB1 NFKBIA NGF NKX2-3 NME1 NOS2 NOTCH1 NOTCH3 NPPA NR3C1 NR3C2 NR4A3 NRG1 NUPR1 OGA OSM PAX7 PDLIM2 PDX1 PGR PKD1 POMC POU4F1 POU5F1 PPARA PPARG PPIF PRDM1 PRKCB PRKG1 PRL PSEN1 PTEN PTGER2 PTGS2 PTH PTK2 PTPN1 RAC1 RAF1 RB1 REL RELA RETNLB RHOA RTN4 RUNX1 RUNX2 SATB1 SERPINF1 SFTPA1 SHH SMAD2 SMAD3 SMAD4 SMAD7 SMARCA2 SMARCA4 SNAI1 SNAI2 SOCS3 SOX11 SOX2 SP1 SPARC SPDEF SPI1 SRC SRF STAT3 STAT4 STAT6 SYVN1 TAF4 TBX5 TCF7L2 TFAP4 TGFB1 TGFB2 TGFB3 TGFBR1 TGFBR2 TGM2 THBS1 THY1 TLR3 TLR9 TNF TNFRSF1A TNFSF11 TP53 TP63 TP73 TREM1 TWIST1 TWIST2 VEGFA VHL WNT1 WNT3A WNT5A WT1 XDH YAP1 YBX1 ZEB1 ZNF217

Column: mmc3.xlsx-72h-Unnamed_0
Genes (137): ABL1 ACOX1 ADCYAP1 AGT AHR AKT1 APP BMP4 BRD2 BRD4 CCN2 CCND1 CD28 CD38 CD44 CDH1 CDKN1B CDKN2A CSF1 CTNNB1 CXCL12 CXCR4 CYP1A1 CYP1A2 CYP1B1 DCN DNMT3B EDN1 EGF EGFR EGR1 EP300 EPAS1 ERBB2 ERBB3 ERBB4 ERG ETS1 EZH2 F2 FGF1 FGF2 FN1 FOS FOXM1 FOXO3 GATA1 GLI1 HDAC1 HGF HIF1A HNF4A HOXA10 HRAS HSP90AA1 IGF1R IKZF1 IL1A IL2 IL4 IL5 ILK INHBA INSR ITGB1 JAK2 JUN KDM5B KLF4 KRAS LCN2 MAP3K7 MAPK1 MET MITF MTPN MYC MYCN NCOA3 NFE2L2 NFKBIA NKX2-3 NOTCH1 NR3C1 NR3C2 NRG1 OGA OSM OTX2 PDX1 PGR PIM1 POU5F1 PPARG PRKAR1A PRKCA PRL PRNP PTGS2 PTK2 RAC1 RAF1 RB1 RBL1 RBPJ RELA RETNLB RHOA RICTOR SATB1 SFTPA1 SHH SKIL SMAD3 SMAD4 SMARCA4 SMARCB1 SNAI1 SOX2 SP1 SPDEF SRC STAT6 TGFB1 TGFB3 TGM2 THRB TLR4 TLR9 TNF TP53 TP63 TP73 TWIST1 WNT3A WNT5A XBP1
